Paper: PMC8317675
Gene lists read by software from the paper's tables and supplementary files (Rummagene). Names were converted to human gene symbols, whatever the organism studied; row order is not kept.

Column: 13073_2021_935_MOESM5_ESM.xlsx-Adenocarcinoma-Stomach-Table_S4_Statistically_Significant_Codon_Usage_Changes_in_17_Cancer_Types
Caption: in GGT usage to be significant in aggregate breast cancer and IDC (Additional File **5**)  Additional file 5: Table S4. Statistically Significant Codon Usage Changes in 17 Cancer Types
Genes (7): QPCT CGA FLVCR2 SFXN1 ATM ITGA2B FBN2

Column: 13073_2021_Article_935.nxml--Codon
Caption: In order to characterize codon usage differences, for each cancer type, we identified **1**  Codon usage differences between each cancer and its respective normal tissueCGGTGTCCTGGTTTACGTTGCGCGCAATCCCACCGCTATATAGTC
Genes (8): TSHZ1 ATM TAT GCG FLVCR2 SFXN1 UGT8 TGM2
